Paper: PMC11007237
Source: Rummagene, which extracts columns of genes from supplementary tables. Genes are given as human symbols even where the study used another organism, and not in the table's order.

Column: btae165.nxml-Table_9-Gene_name
Genes (9): NFKB1, MTOR, NRAS, KRAS, RELA, EP300, TP53, RAF1, HRAS
